Paper: PMC3076796
Source: Rummagene, which extracts columns of genes from supplementary tables. Genes are given as human symbols even where the study used another organism, and not in the table's order.

Column: v1.xml-Table_3-Unnamed_0
Genes (6): CDKN2A, DAPK1, GATA4, GATA5, MGMT, RASSF1
